Paper: PMC10807492
Gene lists read by software from the paper's tables and supplementary files (Rummagene). Names were converted to human gene symbols, whatever the organism studied; row order is not kept.

Column: iovs-65-1-34_s003.xlsx-Sheet1-Antibody
Genes (5): KCNK5, MAP1LC3A, NLRP3, SQSTM1, TNFSF10
